Source: Rummagene, which extracts columns of genes from supplementary tables. Genes are given as human symbols even where the study used another organism, and not in the table's order.

Genes (10): ATP5PF, CD1A, CD1C, CD1D, F2, F3, F5, F7, F8, F9
Column: 41598_2022_13604_MOESM1_ESM.docx-4-Name
Caption: The sequence between E960-**1**  Supplementary Information 1

Paper: PMC9172605
